Paper: PMC7579816
Source: Rummagene, which extracts columns of genes from supplementary tables. Genes are given as human symbols even where the study used another organism, and not in the table's order.

Column: 12967_2020_Article_2570.nxml--Gene
Caption: a potential Ag-source, the MSI pathway [29, 30] and genes associated with MSI status [3**1**]  SNVs in MLH1−/− cell lines in tumor suppressor genes and potential association with survivalBAXCHMP5COPEDHX32DYNLT3GADD45BINADLMTRF1NME7RAC3SNRNP40SRP9TMEM14C
Genes (13): BAX, CHMP5, COPE, DHX32, DYNLT3, GADD45B, MTRF1, NME7, PATJ, RAC3, SNRNP40, SRP9, TMEM14C
